Gene lists read by software from the paper's tables and supplementary files (Rummagene). Names were converted to human gene symbols, whatever the organism studied; row order is not kept.

Genes (5): ZNF530 CD74 CIITA ZNF425 RFX5
Column: main.nxml--Molecule
Caption: histocompatibility complex (CIITA), regulatory factor X5 (RFX5), CD74, and zinc finger protein 425 (ZNF425) (**Table 2**)  Intersection between SSNS risk loci and top overlapping transcription factorsZNF530CIITACD74RFX5ZNF425

Paper: PMC7783560
